Paper: PMC5593426
Source: Rummagene, which extracts columns of genes from supplementary tables. Genes are given as human symbols even where the study used another organism, and not in the table's order.

Column: NIHMS871459-supplement-6.xlsx-Sheet1-Haplo-sufficient_genes_with_GWAS_associations
Genes (124): SLC22A9, SLC14A1, RHBDD1, ABCA8, IL33, NCR3, SERPINA12, UGT3A1, ZCWPW1, WDR72, TCN1, ATP10D, CD300LF, FLACC1, FCER1A, NLRP11, SYNPR, GYPC, MUCL3, SFTPD, CMKLR1, KCNMB3, INPP4B, MX2, NEIL2, SLAMF6, MGMT, ANKRD30A, GLT6D1, FPR3, LYRM4, FMO5, CCDC146, TOP6BL, NTNG1, MFSD11, MTIF3, BHMT2, PROCR, ZNF446, RHOD, CYREN, TMC2, SP110, SIGLEC5, SLC2A9, ZAN, DPEP3, PARP15, DCDC2, BTNL2, HROB, ABCA7, CYP2C8, RHBG, NCR2, THEM4, KIAA1755, CFHR5, NKAPL, PRORP, TSPAN18, SUMF1, ITPA, POLR1H, SLC25A45, CYP2C19, MUC1, CLRN3, BTBD8, ETFDH, RNF43, CCDC77, PYHIN1, GP6, THAP2, ZNF215, UGT2B7, FASTKD2, TMC4, PCDHA7, FYB2, SLC17A1, PPA2, PRMT7, CD200R1, CDK5RAP2, FUT2, GALNTL5, TRDMT1, CYP17A1, HAVCR1, RNASE9, SUOX, IZUMO1, SAMD13, MLN, BCO2, ACSM1, HLA-DPB1, ALPK2, TMC3, CD244, SLC16A13, ACAD10, DENND1B, TREM2, DAP, IL18, TRIM31, ADRA1A, PTCD3, SP140, IRAK4, APOL1, NUBPL, MRPS22, AKR1C1, SELPLG, ACSM5, SLCO6A1, POM121L2, STON2, F11

Column: NIHMS871459-supplement-6.xlsx-Sheet1-Haplo-insufficient_genes_with_GWAS_associations
Genes (151): NR3C2, FSHR, HDAC4, GCK, PTCH1, CELF4, SATB2, SMCHD1, HNF4A, NR5A2, PAX2, NKX2-1, IGF1, HNF1A, TCF4, PAX5, FAS, TKT, DMRT1, DSG1, MITF, GLI3, EYA1, TPM1, SETBP1, TAB2, CD2AP, FOXP2, CYP26B1, FEN1, SCN2A, FREM1, DAG1, GNAS, ARID1B, FLI1, ZIC2, NSD1, FKBP6, CTLA4, CREBBP, GATA3, HMGA2, TFRC, SEMA5A, BMPR2, CDKN2B, MAPT, RAD50, SOX5, CRK, KAT6B, PALB2, COL1A1, BCL11B, SLBP, HFE, NPAS3, RAD51B, KCNAB2, CAMTA1, GDF5, ALDH1A2, COL5A1, SCN1A, PRM1, SNCA, CMIP, PKP2, CRIM1, TBX1, WWOX, CUX1, FBN1, HCN4, TP53, RELN, TP73, PAX9, BDNF, PAX3, GCKR, CD46, PPARG, TERT, MEIS2, BRCA2, ETV6, PITX1, BMP2, ATAD5, NFIA, GCH1, CNTNAP2, ROBO1, IRF6, TGFB1, TBX3, DYRK1A, SETD5, LMX1B, MAPK10, ABCA4, ITPR1, KANSL1, JAG1, BACH2, CFH, COMT, TGFBR2, NUP98, GATA4, TSC2, NLRP3, CHL1, RPS14, PHB2, BRAF, MYH9, FOXP1, PPARA, CDKN1B, PRKN, DSP, PAX8, CAV1, TBX5, TRPS1, IFNGR2, PDE4D, DPP6, TSC1, ATM, BMP4, TNXB, ADAMTS9, COL10A1, FBLN1, FGF10, MEF2C, PKD2, MBP, ABCC6, ALX4, CHD2, ANK2, RUNX1, DEPDC5, COL1A2, DMRT2, GTF2I

Column: NIHMS871459-supplement-4.xlsx-Haplo-sufficient_genes-Unnamed_0
Genes (867): FASTKD2, OR2T5, H1-6, ACSM5, C3orf38, MS4A6E, NAT2, MOCS1, CEACAM8, CCNDBP1, TSPAN8, HELB, TSPAN16, MIPOL1, ABCC10, CPB2, IL4I1, ZCWPW1, OR2L3, GSTM5, SYNPR, TRDMT1, FTHL17, MLX, OR52E6, NGRN, TRIML2, PLAAT4, SRD5A2, KRTAP19-6, FOXRED1, TAS2R14, TNFRSF18, CCL13, VSTM1, PPA2, COX19, SLC22A14, SIGLEC6, PRG3, TREML4, GABRA3, CALHM4, SLAMF9, VAMP5, PABPN1, TMPRSS3, GDPD4, CENPI, CYREN, NBPF14, ABHD14A, RUFY4, SEPTIN4, ANKRD18A, TMPRSS11F, TCL1A, UGT2B7, TAS2R16, CD59, CD200R1, RHOXF1, TLCD4, DEFB121, HMHB1, MAGEB18, DDX53, TCHHL1, OR5F1, OXSM, PRAMEF17, VCX3B, MRGPRX4, LILRA6, PIP, DYNLT2, MAGEB4, EMB, CAGE1, C8orf48, CD163L1, GARIN6, MBD3L1, NDUFAF2, FPR1, CFAP263, TCEAL1, DEPP1, MRPL21, SFTPD, CFHR5, SMIM43, KRTAP20-4, NXT2, NDUFA1, NLRP13, SAA4, IL13RA2, AVPI1, SULT1C3, PNLIPRP3, CTAGE1, CDH26, C22orf23, OR7A5, FAM241B, GSTA5, LILRA1, MUC17, CCL21, CD320, RAET1E, ZSCAN4, OR9Q1, ACAD10, TAS2R9, SLC22A10, CATSPERB, NTNG1, PCDHA7, SCAP, DPPA3, MAGEB10, SIGLEC7, IL22RA2, SLC22A9, ASB9, PGBD1, GLIPR1, MSMB, COX10, IFNA8, WDR93, CRP, MOSPD3, CDCA2, DENND1B, C9orf43, XAGE3, HTN1, CETN1, PRR13, ADAM20, SLC49A3, FAM47B, OR52W1, SLC16A13, IL32, NAT9, TXNRD3, MUCL1, METTL6, MRPL40, CEACAM6, OR1B1, H1-8, HIGD2A, PEX26, TEKT3, UTS2, OR52A5, ASNSD1, SSX7, WDR55, VN1R2, DDI1, FAM47C, ZNF391, DEFB105A, SELPLG, CXCL3, BCO2, ACOT4, GDF2, TREML2, DEFB119, CCL11, CMKLR1, TAS2R8, CABYR, NPS, DEFB107B, KRTAP6-1, UCN2, OR56B4, RHOD, OR4S1, DDO, UQCRQ, ICAM3, CCDC50, MAGEA12, DEFB106A, TFB2M, DPEP3, FCRL4, LCN8, IL15RA, CD274, CCL15, OR4C45, OR1A2, SAMD13, GNRH1, SLC14A1, MAP7D3, ULBP3, DCDC2, PRMT7, IFI44, KRTAP4-2, FUNDC2, FCGR3B, NKAPL, KLK13, WDR72, AGA, TAS2R13, GOT1L1, OR51I2, OPRPN, USP45, OR1L1, SLC47A2, MUC1, OBP2A, MS4A4A, UGT2B4, SLC2A9, SPEM2, SUMF1, BHMT2, ZNF446, DEFB106B, C20orf141, DPM3, NEIL2, LCE3B, CEACAM4, PF4V1, CST8, KRTAP20-2, CD5L, TAF7L, ZNF623, GGN, TSPYL6, HMGB4, OR2T6, HINT3, OR10H5, SGO2, OR5B17, OR51V1, PIGB, SERPINA9, CYP4X1, ZDHHC4, C1QTNF9, RAB36, IL18, CENPT, ATP10D, OR5L2, OR7G2, APOL3, PYHIN1, GALNT8, GJB6, PCDHB14, QTRT2, RBM43, ALPK2, H1-7, KLF17, LRIT3, KIAA1755, BTBD8, LY9, NHLRC3, IFIT3, CYP3A5, SAMHD1, CXCL16, IFNA13, GSTM1, SLC60A2, MRPS27, TMEM154, MRPL42, CGRRF1, CST11, SLC38A6, CLBA1, CD244, HS3ST3A1, SMPDL3A, DYDC2, SLC17A1, PLAAT5, XAGE1B, MRPS35, CCR8, IL1A, CCL8, LMAN1L, APOL1, MMP26, IL3, C20orf96, FBXW12, TREX2, UGT3A1, ETFDH, SPATA31G1, ZACN, OR10C1, OR4K15, ATP5PF, ZBED2, SERPINA2, ABHD12B, PIGX, MRPS5, LCN1, FBXO16, DEFB113, TREM2, SPZ1, ABHD1, BLOC1S3, SRMS, PIGZ, FPR3, GPATCH3, GYPB, OR6Q1, SPANXN5, C8B, SPA17, IFNA1, ARL2BP, MX2, OR51A7, RETNLB, OAS1, MAGEA3, C19orf44, NDUFB1, POM121L2, CD300LF, TAC4, PLEKHF1, PRRT1, TSNAX, CD3E, RNASE4, CXCR6, GIMAP8, SPP2, GPR135, SERPINA12, OR6C4, SPATA9, IFNW1, APOBEC3H, CHCHD2, DPRX, CCL19, VN1R5, DEFB126, BTNL2, OR2T12, ARSK, MRPL18, DAOA, RTP4, MTMR10, C3AR1, ABCA6, FAM24A, TRIM31, OR8D4, TMEM126A, DHRS12, SPANXN4, APOBEC3A, RSPH1, ACSM1, MS4A13, SUOX, CCDC28A, DNAAF11, BBS12, FANCE, CCDC107, KCNMB3, SCGB1D4, SCGB3A2, INPP4B, CSH2, CSHL1, IRAK4, HLA-DRB5, OR10H3, SIGLEC5, FCGR3A, MS4A2, PRORP, OR7A17, CALCOCO2, OR51G1, SFXN4, PTGER1, PHYHD1, PM20D1, KCNK7, SLC10A4, RFPL2, IFNA16, DPM2, TAS2R1, ADRA2C, TYW3, PCDHB8, TMEM139, CLRN3, CLC, THAP2, GCNT7, CTSG, ZC3H12D, DUOXA2, MS4A10, MRPL52, FETUB, WFDC13, KISS1, EDA2R, STON2, NCR3, SLC27A6, LYRM4, GALNTL5, MLN, SPATA4, C1orf162, ZFYVE19, CD1C, RRAGA, TMC2, RFPL4B, LCE1C, FCER1A, MAGEC1, MAGEB3, OR4C15, CTRB2, CCL7, KRTAP19-1, CYP2C18, RHBG, CHRNA10, IFNA21, DEFB107A, ARTN, HLA-DPB1, FRMPD2, DMRTC1, SPANXN2, ELOA2, IFNA17, CREB3L4, DEFB131A, FMO5, CKAP2L, CCDC15, GNRH2, NIF3L1, CD34, OC90, THEM4, SCO1, FCAMR, RFPL4A, GUCA1C, NARF, OR2L8, IFNA2, ALDH9A1, CFAP141, SLC28A2, GIMAP6, SPANXN3, PCDHB11, TMEM62, DMAC2, HTRA4, USHBP1, KLK1, SP110, LCMT1, GLT6D1, CHCHD5, VN1R1, PCDHGA2, GLIPR1L1, NDUFC2, C11orf24, PCDHB12, TSPAN1, TEX55, JAM2, AMTN, PARP3, RBP7, CCDC83, ZNF215, CCDC121, CGA, CALCB, FAM24B, COX7C, KRTAP4-1, STEAP2, ANKRD30A, TPD52L3, NLRP11, PDHX, PTCD3, ABCA8, C16orf78, C1orf50, RHBDD1, XAGE5, KLRC3, ABCA7, OR10H4, ZNF556, PGLYRP1, PRR4, RCCD1, CLEC4A, TRIM48, NDUFV3, RTL8C, IFI27, COASY, IFNA10, TGIF2LX, TOMM34, LUZP4, LILRA4, MRGPRG, SLFN12, NCR1, POLM, TCN1, MRPL30, PARP15, ANKRD18B, C1orf116, DHRS4L2, OR7C1, ABHD6, PGBD4, RAB41, BTNL3, C10orf90, HHLA2, SYT15, CCNP, BAALC, TNFRSF9, ADAM30, DBI, CLEC6A, PKIB, PRPF38A, CCDC17, GGT5, NCAPD2, CD177, ZIK1, OTUD6A, DCK, KRTAP4-12, ZNF761, MUCL3, SEMG1, FCRL6, FAM3D, FASTKD3, CACNG6, MTRR, SPATA17, BAAT, C3orf22, ZNF586, DTX3L, HEMK1, LRRC37A, CATSPER2, CATSPER1, POLR1H, ELAC2, UGT2B17, MAGEB1, OVCH2, GCNA, SPANXN1, MAN1A1, DEFB116, CCDC146, FLACC1, MGMT, MCCC2, C8G, AKR1C1, NPFFR2, RGL4, MAGEB5, DNAJC5G, ZBBX, TSPAN18, RNASE11, CD33, SCN11A, CLCA1, TTC32, CLDN17, PRF1, DUSP21, F11, GBP7, CYP2C19, DEFB124, KLK12, LAIR1, MS4A14, SCGB1D2, WFDC9, KRTAP19-8, DCDC1, TMC4, NUBPL, C6orf163, FAM47A, OR9Q2, CCDC70, EBPL, TMED6, VN1R4, MTIF3, KLRG1, UFM1, C3orf52, ITLN2, CFHR2, VARS2, HLA-DMB, PLAAT2, SCGB2A2, WFDC10B, PROCR, CCDC191, FAM9C, TMC3, CCDC77, GRAMD2A, MUC13, CCDC137, KRTAP4-4, CYP2J2, ITPA, ZRANB3, RNF217, DELE1, PRAME, IL19, CDH19, PRAMEF10, LRRC43, TOP6BL, NCR2, CBLL2, GIMAP4, GRPEL2, LRRC37B, CRISP1, OR14C36, AKAP14, SP140, COX8A, IQCC, CMTM2, CMTM1, OR2AE1, RNF43, GLYCTK, IL31RA, OR5I1, RBP2, CD207, FSIP2, CLEC4F, OXNAD1, MICAL2, GIMAP7, TAS2R50, NEIL3, ZNF473, RXFP3, RHOXF2B, SLAMF6, TUBAL3, XAGE2, MRPL55, DEFB128, UGT2B11, ZNF416, OGFOD1, S100A12, FYB2, DAP, CYP17A1, CSAG1, DUOXA1, DEFA3, ATP5MG, FCAR, SCML1, DEFB108B, IFNA7, FUT2, HTN3, CPXCR1, ACAD8, LCE3E, RWDD3, OR5K2, CEACAM5, PRRG4, IFNA5, MIF4GD, ABHD18, FAM9B, GTF3A, H2AC16, PPP1R15A, MLKL, STYXL1, SSX2, IZUMO1, PTCD2, GML, TTC12, STBD1, RTP3, PHACTR4, KRTAP13-3, CARD6, SCGB1D1, SPEM1, CDK5RAP2, IER3, IL18BP, VPREB1, PDCD11, TCP10L, ZAN, SLC6A18, IL33, ZPBP2, PILRA, TCEAL6, APOL2, MKRN3, ARGFX, OR1I1, APOD, MFSD11, GBP5, DEFB114, SLC25A45, C16orf46, SPINT3, EFCAB7, TXNDC2, PF4, CYP2C8, CBR1, KLK14, SNAP29, OR2Z1, KRT78, SLCO6A1, PCTP, USP6, TMEM70, MAGIX, RPP38, MVK, TREM1, ETAA1, MRPS16, AHNAK2, TNFSF13B, OR14A16, RPUSD2, CHRNA2, SMR3B, PCDHB13, KIF25, C12orf57, ALKAL2, RNASE13, SYTL3, OR6K6, OR51L1, RNASE9, TMEM186, DMRTC1B, OR1K1, ACTRT2, CCDC144A, GLIPR1L2, OR8I2, APLN, MS4A12, SPATA3, DNASE1L2, CYP2W1, MRPS22, RFPL3, FCRL5, KRTAP21-2, GP6, MT1M, HAVCR1, SLAMF7, CD300LB, AADAC, CLEC4D, OR12D2, NDUFB2, LMOD3, OR5M8, GYPC, TNFRSF10D, TMEM176B, OR8S1, MAGEC2, ADRA1A, JAML, RHOXF2, THG1L, MRPL4, CCL1, LDAF1, PMS2, SPRR3, TAPBPL, ZNF487, TAS2R60, OR4D9, HROB

Column: NIHMS871459-supplement-4.xlsx-Haplo-insufficient_genes-Unnamed_0
Genes (368): STAT5A, TSC1, GNAS, DSG2, PAX3, HFE, SLC49A4, PROX1, GCKR, SRGAP3, EHMT1, KRT5, HNF4A, FBXW7, GDNF, WT1, TOP3A, GATA3, TRAPPC2, TGFB1, NPAS3, EYA1, EEF1E1, CYP26B1, PRM1, PRKN, KANSL1, CDKN1C, SCN2A, CBFB, SATB2, RPS4X, CREBBP, DMPK, BDNF, PCGF2, GATA2, PITX3, VAV1, GHRL, ALDH1A2, CELF4, LMNA, FREM1, ID2, FOXG1, RYR1, MITF, FBLN1, SOX5, DGCR2, PHOX2B, MSX2, TGFBR2, KLHL10, MLLT3, TNXB, PAX6, MYF6, MAPK10, MLH1, SHOX, ENG, GTF2I, ST7, TP73, ANK2, HIC1, KCNAB2, FGF10, EMX2, EFTUD2, SMAD4, CHD2, NKX2-1, NR5A2, PMP22, FECH, ARID1B, COL10A1, ABCC6, CD2AP, NR3C2, SALL1, LMX1B, RPSA, FKBP6, COL5A1, RELN, MSH6, COCH, FSCN2, PDE4D, TBX5, PAX1, ITPR1, FSHR, RAE1, MYOC, SPRED1, HNRNPA0, SALL3, ENAM, CNTNAP2, SALL4, PAX9, NOTCH1, COPS3, BUB3, BECN1, ALX4, EPHA4, CFI, IGF1, DYRK1A, FOXC1, RPS29, XRCC5, IRF6, MYCN, SLBP, NF1, RB1, FOXC2, TBX3, SETD5, ZIC2, GLI3, MPZ, COMT, FLNC, COQ4, SIX6, SIM1, MN1, TPM1, CSF2RA, KRT14, COL6A1, HMGA1, NFIA, TRPS1, IFNGR2, PHB2, SOX9, DLL4, BRCA1, DICER1, CTNNB1, PKD1, OPA1, ETV6, HIRA, CAV1, HNF1A, DMRT1, WWOX, ATP1A2, PAX2, CDKL3, PKP2, FGFR1, APC, SEMA5A, BAG1, MEIS2, FLG, SOCS1, ELN, LIG4, SYCE1, YWHAE, TFRC, TP53, COQ6, SOX10, FGF8, WNT2B, PAX5, RUNX2, DEPDC5, AAGAB, DAG1, SMAD5, HDAC4, SHH, KRIT1, STXBP1, RAD50, PKD2, BACH2, NR3C1, GCH1, MEF2C, SETBP1, GATA6, EXT2, SI, DSP, MBD5, RFC2, FAS, SMCHD1, ELOVL4, GCK, JAG1, CRK, CRIM1, PAX8, RAI1, CTCF, DFFB, TP53BP2, ATM, SOX8, SLC5A3, PNPLA6, GRIK3, SUMO1, GDF5, RBPJ, CFH, ZBTB18, RPRM, CAMTA1, COL1A1, SPAG7, PITX1, CHD5, KLF1, FOXI3, RAD51B, SLC40A1, SNCA, MC3R, PLK4, MED13L, BLM, MYH9, PINK1, NR2F2, PIK3R1, CTLA4, CSH1, LZTR1, RNF135, FLI1, SF3B4, NKX3-1, JARID2, DPP6, NUP98, MAD2L1, ABCA4, ATAD5, NLRP12, FGFR3, RAD51, BMP2, GALR1, FZD4, MSX1, SPINK5, KLF6, PRPF4, TBK1, PRPF31, PALB2, SPAST, COL2A1, MC4R, RUNX1, BRAF, VHL, NOG, SPR, FOXP2, CUX1, PTEN, DSG1, ASXL1, NKX2-5, CDK19, BMP4, LETM1, CHD7, RPS14, LIMK1, SHMT1, ATP2C1, EDN3, TWIST1, GCNT1, NCF1, GATA4, COL3A1, NLGN4X, NLRP3, RTN4R, SOX18, SLC16A12, HOXA2, SF1, EGR1, KAT6B, KCNQ4, STAT5B, P2RY8, BCL11B, FOXF1, MBP, SCN1A, NR5A1, RPS19, NT5E, NPM1, PPARA, PDX1, CRX, PRKAR1A, FGF3, PRM2, FBN1, NSD1, BRCA2, TCF4, HOXD13, RASGEF1B, PPARG, ABCA3, BMPR2, NFRKB, SOX2, ADAR, TKT, KCNQ2, TAB2, PRODH, TERT, STK25, TSC2, FOXP1, DMRT2, SUZ12, TMX3, HCN4, TCOF1, COL1A2, SYNGAP1, FOXE3, FOXL2, FEN1, ROBO1, CMIP, ATR, CD46, SHANK3, GPD2, SH3BP2, PTCH1, MAPT, CHL1, TBX1, POLG2, HMGA2, CDKN1B, ROR2, CDKN2B

Column: NIHMS871459-supplement-4.xlsx-Autosomanl_Recessive_genes-Unnamed_0
Genes (259): CLEC7A, DDHD1, WASHC4, TTI2, AP4M1, CWF19L1, CLIC5, SASS6, HPCA, AP4E1, METTL23, CLDN14, GRID2, CSTA, ELMOD3, CYP7B1, GRXCR1, DCDC2, TECPR2, GJC2, MYO18B, NDST1, LFNG, PHKB, TMPRSS3, AP4S1, GLRX5, SPG11, TDP1, RNASEH1, ST14, AGK, KLHL40, LPIN1, APOA1, SPATA7, RDX, PLK4, FYCO1, ESPN, CPAP, ATP6V0A4, PNPLA1, IL21R, CRYBB3, SLC26A4, MFSD2A, F11, C19orf12, GRM6, MESP2, AP5Z1, GRXCR2, KIF1C, STUB1, TUSC3, GIPC3, ESRRB, KPTN, NCF4, MYH7, LOXHD1, USH1C, MYO3A, AP4B1, ADCY1, CEP135, SCN9A, TMIE, OTOGL, REEP2, LIPH, LTBP4, TAF2, FA2H, RIPOR2, FMN2, NT5C2, CYP4F22, IL10RA, TRAPPC9, MMP1, DOCK8, HPGD, TNFRSF11A, SLC26A5, SYNE4, NEB, STIL, TNFSF11, CRBN, HGF, LRPAP1, MCPH1, THRB, OTOF, ARL6IP1, GPT2, MTRFR, CDK5RAP2, NRL, VPS37A, ROR2, ACD, ENPP1, ATOH7, GJB2, JAK3, ST3GAL3, PNPT1, RUBCN, CEP152, SETX, PTPRQ, POLG, ALOXE3, CABP2, GPR179, SALL2, CA2, CDK6, ZNF335, SYT14, GRM1, ADAT3, ASPM, PRSS12, ALOX12B, GNE, ADAMTSL4, LHFPL5, RTEL1, CENPE, TRIOBP, LRIT3, ATP6V0A2, DLL3, EDC3, JAGN1, STAT1, GJA1, TUBGCP4, CIB2, TERT, EDARADD, TGM1, WRAP53, WWOX, ANK3, ANO10, DNAJB2, MARS2, MARVELD2, MAN1B1, TECTA, LINS1, HINT1, ILDR1, SPTBN2, EPS8, COL4A4, PROC, SERPINB6, PYCR1, CDH23, NSUN2, PLA2G6, MPDZ, CCDC88C, MAT1A, AFG3L2, GJB3, ALDH18A1, MUTYH, CYP2U1, TUBGCP6, HES7, PLEKHM1, CC2D1A, MED23, FECH, LRTOMT, PHC1, SYNE1, SLC4A11, TFG, NIPAL4, PLEKHG5, LIPN, SLC6A17, G6PC3, PARN, TPP1, TECR, CLCN7, MYO15A, CARD9, ERLIN2, BEST1, PGAP1, BIN1, GJB6, TSPEAR, DDHD2, PTH, SNX14, SLC25A38, SLCO2A1, GLRB, KIF1A, KARS1, FBXO31, LDLRAP1, OTOG, OSTM1, WDR62, EXPH5, EFEMP2, IL17RA, MSRB3, TPRN, CRB1, COL4A3, LPAR6, IBA57, ZFYVE26, COL11A2, CRADD, ATP2B2, CERS3, TBC1D7, TCIRG1, IRF8, GRIK2, ABCA12, TMC1, TBC1D24, TRPM1, SIGMAR1, MYO7A, KNL1, PROS1, FBLN5, HAX1, HERC2, MYO6, SNX10, CFL2, B4GALNT1, PIK3R1, OTOA, GBA2, STRC, SLC24A1, PNPLA6, FBXO7, PCDH15, EDAR, ENTPD1
